Paper: PMC13551787
Gene lists read by software from the paper's tables and supplementary files (Rummagene). Names were converted to human gene symbols, whatever the organism studied; row order is not kept.

Column: v1.xml-Table_1-ENSG; v1.xml-Table_1-Gene
Genes (19): PLCD4, HLA-F, TRMT112, MUL1, AHSA1, HLA-C, VARS2, PDE3B, USP45, SLC67A1, HTATIP2, CCHCR1, GATAD2A, MICA, ARL4A, CHMP2B, CRCP, GUF1, EIF2B2
